Source: Rummagene, which extracts columns of genes from supplementary tables. Genes are given as human symbols even where the study used another organism, and not in the table's order.

Genes (18): ADGRB3 CEP290 CHL1 CRB1 DCC EPHA5 GHRL LRRN3 NCK2 NELL1 NTRK2 OLFM3 PTK2 RAB17 RAPGEF2 SHANK2 SLC4A10 SPOCK1
Column: ajas-31-8-1110.nxml--Gene_ontology_biological_process
Caption: we identified six QTL regions that overlapped to genes in selective regions of THB (**Table 2**)  QTL overlapped with selective regions in Thoroughbreds compared to Jeju horsesSEC61GCERS6ADGRB3SLC17A1SLC17A3GOLGA1

Genes (6): ADGRB3 CERS6 GOLGA1 SEC61G SLC17A1 SLC17A3
Column: ajas-31-8-1110.nxml--Gene_name

Paper: PMC6043458
